Paper: PMC10174322
Source: Rummagene, which extracts columns of genes from supplementary tables. Genes are given as human symbols even where the study used another organism, and not in the table's order.

Column: Table6.xls-supplement_Table3-gene_id; Table6.xls-supplement_Table4-mRNA
Genes (490): SPP1 CD3E BATF3 EVI2A CD209 CHI3L1 DIAPH3 FGR IFI30 C16orf54 AQP4 LILRA5 CCR2 LEP IGSF21 EMILIN2 DENND2D MS4A14 BEX2 SAMD3 FGFR2 ITGAL NLRC4 DPEP2 ANPEP KCNN1 TLR7 SYK TFEC IGFLR1 IRF5 CD37 PTCRA LILRB3 GREM1 MARCO LAIR1 CPVL NCKAP1L CEL RUNX3 FPGT-TNNI3K ADAM28 DOCK10 KMO MUSTN1 RHOH CIDEA GJD2 TREM2 TM7SF2 SIGLEC11 SLC37A2 PRKCQ CD79A MS4A1 ATP8B4 KCNN4 LILRA6 KCNJ2 FCRL6 CYP2S1 FBP1 PSTPIP1 ADAP2 PRODH HELB TNFSF14 C5AR1 ATP1B4 MS4A7 PTAFR APOA1 PIK3AP1 S100A14 SPI1 DNLZ PTX3 CR1 HLA-DRA AMDHD1 EVI2B SLAMF8 STXBP2 DNAAF11 TYROBP STOX1 BRINP1 CHL1 GPR174 GMFG AKAP3 THEMIS2 CD247 PTPRO ENOX1 CCL5 CTSS ARHGAP45 PRSS36 SLC11A1 PRF1 CDH17 KLRB1 RPS6KA1 SP140 LAX1 MZB1 CA14 IGFN1 DACT2 KLHL6 FCGR2A GALNT6 CAMK4 MYBPHL BCL2A1 DCANP1 APOC1 FYB1 TXK RTN1 TLR2 ACTA1 CD14 CCR6 NOS1 FOLR2 SNX20 JAML ADGRE1 IGLL5 BATF FABP4 UCP2 NFAM1 TMEM132E DOCK2 HRK ABCC3 SLC17A9 LCP2 ANGPTL7 CD72 FCGR3A ITK AOAH TNFSF8 TPD52L1 NCF1 ETV4 CCL3 BLNK ANO3 RAC2 JAK3 NABP1 MAP4K1 DNASE1L3 CYP1A1 NUGGC ART5 SLC22A16 HLA-DMA CD1B SLC2A5 SASH3 PAX5 TASL IGSF1 SIDT1 CLEC10A GPSM3 SFRP5 CD52 LYZ LGALS2 GPR171 COLQ SNCB GNAL ANO9 HCK BCAT1 MPEG1 BIRC7 CLEC12A LAMP3 CCDC163 SNX22 DENND1C ICOS PLAC8 KCNA6 MYO5B LILRB2 GDF2 CTSC SAMSN1 CCR1 PRKAB2 PTPN7 IGSF6 HSPA6 VCAM1 PRUNE2 LCK CD48 BIN2 DHRS9 PDE8B GAL3ST3 VAMP8 RGS6 SLAMF6 FAM184A ACP5 TRAF3IP3 CD33 CD68 TUBB4A IL4I1 HOXB3 GZMH C11orf21 ADORA3 LIPA PDK4 TREML1 MNDA HLA-DMB C3AR1 PNCK TLR8 FCRL1 MOG MATK CSF2RB LCP1 MYO1F C1QC CARMIL2 TLR1 MMP12 PTPN22 ST14 FCN1 DAPP1 TIMP1 IKZF1 GALNTL5 GPR34 RASAL3 ANKRD33B C1QB TRIQK KCND2 GPR132 FCHO1 XCR1 STC2 NKAIN2 SKAP1 BTLA FHL2 TLL2 CD96 CCL18 S100A9 POU2AF1 LRRC63 SLC7A7 SLC5A10 ITGB2 WDFY4 EPB41L4B ALOX5 MYO1G MSR1 HPCAL4 BANK1 SLA ABRA RAB39A TM4SF19 WAS NCF2 CRYBB1 BCL11B ZNF831 BRIP1 MMP9 VDR SERPINA1 LUZP2 CARNS1 CDS1 FERMT3 CD6 IRF8 IL10 LTB LILRB4 TLR10 PLEK RORB SCML4 ATRNL1 RCAN1 CX3CR1 CARD9 SLC46A2 LST1 CACNA1G KYNU FGD3 IL12RB2 CACNA1B CD4 EIF3CL CARD11 DNAH3 CACNA1D CORO1A PRMT8 ANGPTL4 C1orf105 P2RY10 LY9 ITGB7 ADGRE2 SH3BP1 BTK GPR141 LAT2 IL2RG RUNX1 GPR88 GBP5 GSDMC CHGB TMC8 FRMPD1 PLA2G7 FAM181B HPN LBH CD300C SNAI1 MEI4 PYGM DEF6 NLRP12 FGF18 MMP11 C4orf50 DIO3 THEMIS CD300LB CEMIP APBB1IP ECT2L OSCAR ABHD18 CEACAM21 JCHAIN RNASE6 ITGAX ACTA2 PLCB2 GPR65 HAVCR2 BMP7 ARHGAP30 COLEC10 C2 IKZF3 RASD1 PTPN6 VSIG4 SLAMF1 PIK3CG CDCP1 TMEM200C CPLX3 RNF128 TREM1 F13A1 LMAN1L CHI3L2 TNFAIP8 CYTH4 TIPE2 CD3D ARHGAP9 FCRL5 FPR3 DOK2 CXCL16 FCMR GRIA1 ALCAM SIGLEC9 TNFRSF11B PSD4 TENT5B UTS2 SDC1 FCGR1A CD28 HMOX1 FCRL2 PYHIN1 APOBR SUSD4 IGFBP2 USH1G PWWP3B RBM47 TRPC5OS ASTN2 PKP1 SERPINA3 HPSE IL1B CYP26B1 CD84 HCLS1 C5AR2 VAV1 UBASH3A IL10RA AIF1 MT1X CCR7 IL7R CCL19 NCF4 SPN ITGA4 LCNL1 CD86 GFI1 CCL22 NPL IL1RN LRRC25 KCNK13 LAPTM5 COL21A1 SMYD2 HK3 BLK CEBPA TNFRSF11A LGI3 LILRB1 POU2F2 CD2 PIK3R5 CISH SMTNL2 PTPRC SEC14L5 PLEKHB1 GAPT MKX BMP8A GAS2L3 CD53 TBC1D10C SLAMF7 TMEM200A IL18RAP MKRN2OS RGS18 CSF3R FASLG CD300A DOCK8 FCER1G SCIMP CAPG LINGO4 CCDC170 GNA15 CCL4 CCR5 RUBCNL MAPT

Column: Table6.xls-supplement_Table5-mRNA
Genes (345): CCL22 VDR TRPC5OS EIF3CL HAVCR2 CPVL MEI4 SYK EVI2A TNFRSF11A DEF6 TNFRSF11B TNFAIP8 ABHD18 SLC2A5 RGS6 TLR10 C4orf50 BATF CD247 STOX1 CDCP1 CAMK4 SNX20 FCGR2A SLC7A7 TLR8 GNA15 LUZP2 ITGAX LAMP3 CEMIP PLEK TENT5B LST1 KLHL6 RPS6KA1 MKX CDH17 ABCC3 BRINP1 DOCK8 CD84 GRIA1 C1orf105 CD86 ANKRD33B BLK LYZ IGSF21 PYHIN1 GPSM3 ECT2L HCLS1 EPB41L4B CCDC170 IRF5 BTLA DOCK2 SPN GAPT CD6 RCAN1 HRK KCNJ2 ABRA DNAAF11 IL7R JAK3 ANO9 MATK WAS TLL2 MYO1G TLR1 TNFSF8 HCK AOAH HPSE FCHO1 APOC1 CA14 CCR7 LEP FHL2 TASL ALCAM ARHGAP9 NPL BIN2 NUGGC RNF128 XCR1 PTPN22 IGSF6 SDC1 ITGB7 LY9 IL2RG ATRNL1 MS4A14 NCF1 PAX5 GZMH GPR88 FRMPD1 BLNK CCR6 CSF3R FGFR2 PIK3CG APOBR BRIP1 TREM1 FCRL1 RUNX1 CD48 TMEM200C LRRC63 ATP8B4 CYP26B1 TMC8 KCNA6 WDFY4 GPR34 CTSS IGFLR1 RAB39A PWWP3B SPP1 MMP12 GDF2 RHOH CDS1 SLC11A1 PDE8B CD300A RORB GPR132 ADAP2 MKRN2OS IKZF1 MZB1 SCIMP ENOX1 DOCK10 SIGLEC11 RUBCNL LILRA5 BCAT1 BANK1 GAS2L3 ANGPTL7 APBB1IP CD300LB CXCL16 LIPA GSDMC C16orf54 FPGT-TNNI3K CD37 CD209 ITK SLC22A16 CACNA1B RBM47 THEMIS GREM1 GNAL MPEG1 DIO3 TXK IKZF3 PIK3R5 MSR1 TLR7 KMO SKAP1 IL10RA SEC14L5 AMDHD1 DIAPH3 FAM184A LCP2 ACP5 SCML4 CACNA1D MARCO PKP1 COLEC10 PNCK TPD52L1 PRKCQ STC2 HLA-DRA ITGB2 CCL18 ADORA3 LAX1 PRF1 CYP1A1 POU2AF1 BCL11B CTSC TREML1 OSCAR CD14 SLAMF1 CEACAM21 CLEC10A BMP8A COLQ ZNF831 DAPP1 PRKAB2 DOK2 FGR PLA2G7 MARCHF1 FYB1 ATP1B4 LILRB4 LBH PTAFR FCRL2 CD96 IL12RB2 KCND2 GFI1 PRUNE2 DNASE1L3 IL18RAP COL21A1 ITGAL RUNX3 CCR5 MS4A7 CHL1 TRAF3IP3 PTCRA IL1RN NLRC4 VCAM1 PDK4 PTPN6 FCN1 NABP1 HPCAL4 NCF4 GALNTL5 CPLX3 DPEP2 TLR2 VAV1 CD4 VSIG4 RNASE6 CACNA1G HELB BATF3 SLAMF7 SERPINA1 AQP4 PSD4 CD68 CEL HSPA6 EMILIN2 ARHGAP30 GPR65 MAPT GPR141 C5AR2 CD28 TRIQK UTS2 LILRB2 F13A1 LAIR1 MYO1F RGS18 UCP2 FPR3 DNAH3 CD1B ANPEP DENND2D SAMSN1 CISH LILRB3 SLAMF8 FASLG SIDT1 FBP1 TNFSF14 KYNU C1QB GPR171 TFEC NLRP12 DENND1C IL10 NFAM1 CD52 NCF2 SLAMF6 CHI3L1 PIK3AP1 ANO3 KCNN4 CYTH4 PTPRO ADAM28 ASTN2 PLAC8 TM7SF2 TMEM132E PLCB2 VAMP8 SH3BP1 CX3CR1 P2RY10 CYP2S1 SIGLEC9 SMYD2 DHRS9 LILRB1 DCANP1 CCL5 CD72 PTPRC CR1 CSF2RB HOXB3 CARD11 ITGA4 MYO5B NOS1 ADGRE2 FCGR3A GALNT6 STXBP2 FCRL6 FCMR SLC37A2

Column: Table6.xls-supplement_Table6-source
Genes (344): IGSF6 GDF2 ITGAL RNF128 FCRL6 GALNTL5 KCNJ2 ANPEP LAX1 ATP8B4 IL10 GPR132 FCHO1 MS4A7 GAS2L3 DPEP2 PAX5 CHI3L1 PWWP3B TENT5B CSF3R CD84 CPLX3 CD86 HRK RPS6KA1 CACNA1B DOCK2 TRPC5OS CEACAM21 PRUNE2 CD6 P2RY10 PIK3AP1 BLNK DOCK10 PLCB2 C5AR2 SIGLEC11 PTAFR CD14 MKRN2OS HLA-DRA DHRS9 MYO1G PTCRA NOS1 RORB MZB1 LAIR1 PRF1 TREML1 PNCK MPEG1 WAS GNAL CD28 GALNT6 TXK TMEM132E CLEC10A EVI2A BRIP1 FCN1 ABHD18 CAMK4 LBH PRKAB2 CYP26B1 TLR1 CD1B POU2AF1 ITGB2 VDR MAPT GPR141 RUNX1 CCL5 KCNN4 TNFSF14 FASLG ADORA3 SDC1 TLR10 CSF2RB TRIQK CD72 KYNU XCR1 ITK TLR8 CYP1A1 C1QB IL10RA FHL2 NLRP12 SLAMF6 CX3CR1 STC2 NCF2 NFAM1 HCK AQP4 GPR88 GAPT FCMR C1orf105 CCL18 FGR HPSE IRF5 PIK3CG FGFR2 HOXB3 RHOH PLAC8 PDK4 CARD11 AMDHD1 C4orf50 GPR65 DOK2 OSCAR TLR2 IGFLR1 PYHIN1 NLRC4 CA14 RAB39A SPN PLA2G7 UTS2 CD96 SLC7A7 MATK LILRA5 COLEC10 FAM184A GSDMC CPVL ALCAM TPD52L1 MMP12 TRAF3IP3 ANO3 EMILIN2 RGS6 CD300LB RCAN1 GNA15 CD37 CACNA1G CD68 MKX LY9 SCML4 MSR1 VAV1 DNAH3 ABCC3 DAPP1 MYO1F TREM1 LILRB2 AOAH LRRC63 CACNA1D IL7R SMYD2 STOX1 ADAM28 IKZF3 PLEK BTLA SH3BP1 CDS1 IL1RN CCL22 VSIG4 TASL DOCK8 CCR7 DNAAF11 SKAP1 WDFY4 LST1 FCGR2A MYO5B ITGAX CTSC CYTH4 KLHL6 SNX20 CXCL16 ANO9 ARHGAP9 BANK1 BATF PRKCQ ADAP2 THEMIS CCDC170 LAMP3 CR1 HPCAL4 BLK MS4A14 CD4 FYB1 DCANP1 LCP2 LUZP2 DENND2D DIO3 CD209 TNFAIP8 ECT2L NPL CD48 PTPRO ANKRD33B SLC11A1 FCGR3A KCNA6 GPR34 FRMPD1 SLAMF1 ITGA4 RUBCNL CDCP1 ACP5 ARHGAP30 ATP1B4 CD300A TNFRSF11B F13A1 ZNF831 DENND1C PIK3R5 HSPA6 EIF3CL SLC2A5 LYZ ANGPTL7 BCAT1 FBP1 TNFRSF11A VAMP8 FPR3 KCND2 CD247 RBM47 RGS18 RNASE6 DEF6 CEMIP IL12RB2 SYK GREM1 APBB1IP PTPN6 GFI1 LILRB1 COLQ CEL ENOX1 HELB MARCO HAVCR2 FCRL1 SLC37A2 SLC22A16 LIPA APOBR SPP1 BRINP1 TMEM200C CDH17 RUNX3 PSD4 JAK3 LILRB4 BMP8A CHL1 NABP1 SLAMF7 SIGLEC9 SERPINA1 ITGB7 NCF4 NCF1 IGSF21 SEC14L5 TFEC ATRNL1 LILRB3 PTPN22 APOC1 FPGT-TNNI3K TM7SF2 GPSM3 EPB41L4B FCRL2 UCP2 SCIMP LEP GRIA1 CCR5 KMO GPR171 STXBP2 CYP2S1 PTPRC CTSS IL18RAP TLL2 PDE8B CCR6 TNFSF8 BATF3 HCLS1 CISH CD52 ASTN2 GZMH TLR7 PKP1 NUGGC COL21A1 SAMSN1 BCL11B BIN2 DIAPH3 C16orf54 MEI4 ABRA SIDT1 IKZF1 ADGRE2 DNASE1L3 SLAMF8 VCAM1 IL2RG TMC8
